Gene lists read by software from the paper's tables and supplementary files (Rummagene). Names were converted to human gene symbols, whatever the organism studied; row order is not kept.

Genes (30): MGAT3 GCNT3 MAN1C1 EDEM1 EDEM3 MGAT4A HPRT1 ST8SIA6 GALNT6 MAN1A1 POFUT1 GALNT3 B4GALT5 NEU4 GALNT7 GALNT1 MAN2B1 ST3GAL1 GLB1 ST3GAL2 NEU1 GALNT14 B3GNT3 GALNT11 ST6GALNAC1 MAN1A2 GCNT1 FUT8 GCNT4 ST8SIA3
Column: v1.xml-Table_1-A

Paper: PMC13529584
